Gene lists read by software from the paper's tables and supplementary files (Rummagene). Names were converted to human gene symbols, whatever the organism studied; row order is not kept.

Genes (19): AKT2 SMARCA4 SHC1 SLC8A1 HNF4A PLCE1 IRS2 MAPK8IP1 RAG1 TCF4 NEUROD1 ERBB2 ELP1 CSF1R RBP4 IRS1 PMP22 AXL PCSK2
Column: 1752-0509-4-S2-S7.nxml--Gene_symbol
Caption: a demonstrated example, subnetworks affected by Avandamet, Metformin and Rosiglitazone were shown in Figure **2**  Type 2 Diabetes related genes affectedTCF4MAPK8IP1NEUROD1HNF4AIRS1IRS2AKT2AXLERBB2PCSK2RBP4SLC8A1IKBKAPSMARCA4PMP22CSF1RRAG1PLCE1SHC1

Paper: PMC2982694
